Paper: PMC12517965
Gene lists read by software from the paper's tables and supplementary files (Rummagene). Names were converted to human gene symbols, whatever the organism studied; row order is not kept.

Column: medi-104-e45038-s001.xlsx-Table_1-id
Genes (838): A1CF, ABRAXAS1, ABRAXAS2, ACTB, ACTL6A, ACTL6B, ACTR2, ACTR3, ACTR3B, ACTR5, ACTR6, ACTR8, ADNP, AEBP2, AHCTF1, AICDA, AIRE, AKAP1, ALKBH1, ALKBH3, ANP32A, ANP32B, ANP32E, APBB1, APEX1, APOBEC1, APOBEC2, APOBEC3A, APOBEC3B, APOBEC3C, APOBEC3D, APOBEC3F, APOBEC3G, APOBEC3H, ARID1A, ARID1B, ARID2, ARID3A, ARID3B, ARID3C, ARID4A, ARID4B, ARID5A, ARID5B, ARRB1, ASCL1, ASCL2, ASF1A, ASF1B, ASH2L, ASXL1, ASXL2, ASXL3, ATAD2, ATAD2B, ATF2, ATF7IP, ATM, ATN1, ATR, ATRX, ATXN7, ATXN7L3, AURKA, AURKB, AURKC, BABAM1, BABAM2, BAG6, BAHD1, BANF1, BANF2, BANP, BAP1, BARD1, BAZ1A, BAZ1B, BAZ2A, BAZ2B, BBX, BCL10, BCOR, BCORL1, BMAL1, BMI1, BOD1, BPTF, BRCA1, BRCA2, BRCC3, BRD1, BRD2, BRD3, BRD4, BRD7, BRD8, BRD9, BRDT, BRMS1, BRMS1L, BRPF1, BRPF3, BRWD1, BRWD3, BTAF1, BUB1, CARM1, CBX1, CBX2, CBX3, CBX4, CBX5, CBX6, CBX7, CBX8, CDC6, CDC73, CDK1, CDK17, CDK2, CDK5, CDK7, CDK9, CDYL, CDYL2, CECR2, CHAF1A, CHAF1B, CHD1, CHD1L, CHD2, CHD3, CHD4, CHD5, CHD6, CHD7, CHD8, CHD9, CHEK1, CHMP1A, CHMP1B, CHRAC1, CHTOP, CHUK, CIC, CIT, CLNS1A, CLOCK, CRB2, CREBBP, CSNK2A1, CTBP1, CTBP2, CTCF, CTCFL, CTR9, CUL1, CUL2, CUL3, CUL4A, CUL4B, CUL5, CXXC1, DAPK3, DAXX, DBF4, DBF4B, DDB1, DDB2, DDX21, DDX50, DEK, DHX30, DIDO1, DMAP1, DNAJC1, DNAJC2, DND1, DNMT1, DNMT3A, DNMT3B, DNMT3L, DNTT, DNTTIP2, DOT1L, DPF1, DPF2, DPF3, DPPA3, DPY30, DR1, DTX3L, DUSP1, DZIP3, E2F6, EED, EHMT1, EHMT2, EID1, EID2, EID2B, ELP1, ELP2, ELP3, ELP4, ELP5, ELP6, ENY2, EP400, EPC1, EPC2, ERBB4, ERCC6, ERCC6L, ERCC6L2, EXOSC1, EXOSC2, EXOSC3, EXOSC4, EXOSC5, EXOSC6, EXOSC7, EXOSC8, EXOSC9, EYA1, EYA2, EYA3, EYA4, EZH1, EZH2, FBL, FBRS, FBRSL1, FBXL19, FMR1, FOXA1, FOXO1, FOXP1, FOXP2, FOXP3, FOXP4, FTO, FXR1, FXR2, GABRG1, GADD45A, GADD45B, GADD45G, GATAD1, GATAD2A, GATAD2B, GFI1, GFI1B, GLYATL1, GLYR1, GSE1, GTF2I, GTF3C1, GTF3C4, HASPIN, HAT1, HBP1, HCFC1, HCFC2, HDAC1, HDAC10, HDAC11, HDAC2, HDAC3, HDAC4, HDAC5, HDAC6, HDAC7, HDAC8, HDAC9, HDGF, HELLS, HIF1AN, HINFP, HIRIP3, HJURP, HLCS, HLTF, HMG20A, HMG20B, HMGA1, HMGA2, HMGB1, HMGB2, HMGB3, HMGN1, HMGN2, HMGN3, HMGN4, HMGN5, HNF1A, HNRNPA1, HP1BP3, HR, HSPA1A, HUWE1, IDH1, IDH2, IFIT3, IGFBP7, IKZF1, IKZF3, ING1, ING2, ING3, ING4, ING5, INO80, INO80B, INO80C, INO80D, INO80E, JAK2, JARID2, JDP2, JMJD1C, JMJD4, JMJD6, JMJD7, JMJD8, JPT1, KANSL1, KANSL2, KANSL3, KAT2A, KAT2B, KAT5, KAT6A, KAT6B, KAT7, KAT8, KDM1A, KDM1B, KDM2A, KDM2B, KDM3A, KDM3B, KDM4A, KDM4B, KDM4C, KDM4D, KDM4E, KDM5A, KDM5B, KDM5C, KDM5D, KDM6A, KDM6B, KDM8, KEAP1, KMT2A, KMT2B, KMT2C, KMT2D, KMT2E, L3MBTL1, L3MBTL2, L3MBTL3, L3MBTL4, LAS1L, LBR, LEO1, LMNA, LMNB1, LMNB2, LRWD1, MAP3K7, MAPKAPK3, MASTL, MAX, MAZ, MBD1, MBD2, MBD3, MBD4, MBD5, MBD6, MBIP, MBTD1, MCRS1, MDC1, MDM2, MDM4, MEAF6, MECOM, MECP2, MEN1, MGA, MGMT, MIER1, MIER2, MIER3, MIS18BP1, MLLT1, MLLT10, MLLT3, MLLT6, MOCS1, MORF4L1, MORF4L2, MOV10, MPHOSPH8, MRGBP, MSH6, MSL1, MSL2, MSL3, MST1, MTA1, MTA2, MTA3, MTF2, MYBBP1A, MYO1C, MYSM1, NAA60, NAP1L1, NAP1L2, NAP1L3, NAP1L4, NAP1L5, NASP, NAT10, NBN, NCOA1, NCOA2, NCOA3, NCOA4, NCOA5, NCOA6, NCOA7, NCOR1, NCOR2, NEK6, NEK9, NFRKB, NFYB, NFYC, NIPBL, NOC2L, NPAS2, NPM1, NPM2, NSD1, NSD2, NSD3, NSL1, NUCLEOLIN, OGA, OGT, ORC1, ORC2, PADI1, PADI2, PADI3, PADI4, PAF1, PAGR1, PAK2, PARP1, PARP2, PARP3, PARP4, PATZ1, PAXIP1, PBK, PBRM1, PCGF1, PCGF2, PCGF3, PCGF5, PCGF6, PCNA, PDP1, PDS5A, PDS5B, PELP1, PES1, PHC1, PHC2, PHC3, PHF1, PHF10, PHF12, PHF13, PHF14, PHF19, PHF2, PHF20, PHF20L1, PHF21A, PHF21B, PHF23, PHF3, PHF6, PHF7, PHF8, PHIP, PIWIL4, PKM, PKN1, POGZ, POLE3, PPARGC1A, PPM1G, PPP2CA, PPP4C, PPP4R2, PRC1, PRDM1, PRDM10, PRDM11, PRDM12, PRDM13, PRDM14, PRDM15, PRDM16, PRDM2, PRDM4, PRDM5, PRDM6, PRDM7, PRDM8, PRDM9, PRKAA1, PRKAA2, PRKAB1, PRKAB2, PRKAG1, PRKAG2, PRKAG3, PRKCA, PRKCB, PRKCD, PRKDC, PRMT1, PRMT2, PRMT3, PRMT5, PRMT6, PRMT7, PRMT8, PRPF31, PRR12, PRR14, PSIP1, PWWP2B, PYGO1, PYGO2, RAC3, RAD51, RAD54B, RAD54L, RAD54L2, RAG1, RAG2, RAI1, RARA, RB1, RBBP4, RBBP5, RBBP7, RBP1, RCC1, RCOR1, RCOR2, RCOR3, REST, REV1, RING1, RIOX1, RIOX2, RIT1, RLIM, RMI1, RNF168, RNF17, RNF2, RNF20, RNF40, RNF8, RPS6KA3, RPS6KA4, RPS6KA5, RRP8, RSAD1, RSF1, RTF1, RUVBL1, RUVBL2, RYBP, SAFB, SAP130, SAP18, SAP25, SAP30, SAP30L, SATB1, SATB2, SCMH1, SCML1, SCML2, SCML4, SENP1, SENP3, SET, SETBP1, SETD1A, SETD1B, SETD2, SETD3, SETD4, SETD5, SETD6, SETD7, SETD9, SETDB1, SETDB2, SETMAR, SF3B1, SF3B3, SFMBT1, SFMBT2, SFPQ, SHPRH, SIN3A, SIN3B, SIRT1, SIRT2, SIRT3, SIRT4, SIRT5, SIRT6, SIRT7, SKP1, SMARCA1, SMARCA2, SMARCA4, SMARCA5, SMARCAD1, SMARCAL1, SMARCB1, SMARCC1, SMARCC2, SMARCD1, SMARCD2, SMARCD3, SMARCE1, SMC1A, SMCHD1, SMYD1, SMYD2, SMYD3, SMYD4, SMYD5, SNAI2, SND1, SP1, SP100, SP110, SP140, SPEN, SPOP, SRCAP, SRRM2, SRSF1, SRSF3, SS18L1, SS18L2, SSRP1, STK31, STK4, SUDS3, SUPT16H, SUPT3H, SUPT6H, SUPT7L, SUV39H1, SUV39H2, SUZ12, SYNCRIP, TADA1, TADA2A, TADA2B, TADA3, TAF1, TAF10, TAF12, TAF1L, TAF2, TAF3, TAF5, TAF5L, TAF6, TAF6L, TAF7, TAF8, TAF9, TAF9B, TBL1XR1, TCF4, TDG, TDRD1, TDRD12, TDRD3, TDRD5, TDRD7, TDRD9, TDRKH, TERF1, TERF2, TET1, TET2, TET3, TEX10, TFDP1, TFF1, TFPT, TLE1, TLE2, TLE4, TLK1, TLK2, TNP1, TNP2, TONSL, TOP2A, TOP2B, TOPBP1, TOX, TOX2, TOX3, TOX4, TP53, TP53BP1, TRDMT1, TRIM16, TRIM24, TRIM27, TRIM28, TRIM33, TRRAP, TSPY1, TSPYL1, TSPYL2, TSPYL4, TSPYL5, TSPYL6, TSSK6, TTF2, TTK, TXN2, TYW5, UBE2A, UBE2B, UBE2D1, UBE2D3, UBE2E1, UBE2H, UBE2N, UBE2T, UBN1, UBR2, UBR5, UBR7, UBTF, UCHL5, UHRF1, UHRF2, UIMC1, UNK, USP11, USP12, USP15, USP16, USP17L2, USP21, USP22, USP3, USP36, USP44, USP46, USP49, USP7, UTY, VDR, VEZF1, VPS72, VRK1, WAC, WDR5, WDR77, WDR82, WSB2, XRCC1, YAF2, YEATS2, YEATS4, YWHAB, YWHAE, YWHAZ, YY1, ZBTB16, ZBTB24, ZBTB33, ZBTB38, ZBTB4, ZBTB7C, ZCWPW1, ZCWPW2, ZFAT, ZFP57, ZGPAT, ZHX1, ZHX2, ZHX3, ZMYM1, ZMYM2, ZMYM3, ZMYM4, ZMYM5, ZMYND11, ZMYND8, ZNF217, ZNF516, ZNF532, ZNF541, ZNF592, ZNF687, ZNF711, ZNHIT1, ZRANB3, ZZZ3

Column: medi-104-e45038-s001.xlsx-Table_2-id
Genes (66): ADNP, APOBEC3C, ARID1B, ARID5B, ASXL2, ATF7IP, BANF1, BMAL1, BPTF, BRD8, BRPF1, CHUK, CREBBP, CSNK2A1, CUL4B, DDB2, DNAJC2, DNTTIP2, DZIP3, E2F6, EHMT2, EXOSC3, GATAD2B, GTF2I, HBP1, HCFC2, HDAC5, HLTF, HMGN3, JMJD6, KAT2B, KAT6B, KDM3B, KDM5A, KMT2A, MORF4L1, MPHOSPH8, NCOA1, NCOA2, NSD1, PARP4, PBRM1, PYGO2, RIOX1, SAP30L, SATB1, SETD3, SETD4, SETMAR, SMARCA1, SMARCA2, SUPT3H, TAF1, TAF9B, TBL1XR1, TDG, TDRD7, TDRD9, TOP2B, TP53BP1, UBE2E1, UBR2, UBR5, USP36, VEZF1, ZMYM4

Column: medi-104-e45038-s001.xlsx-Table_3-id
Genes (48): ADNP, APOBEC3C, ARID1B, ARID5B, ASXL2, ATF7IP, BMAL1, BPTF, BRD8, CREBBP, CUL4B, DDB2, DZIP3, EHMT2, GATAD2B, GTF2I, HBP1, HCFC2, HDAC5, HLTF, HMGN3, KAT2B, KAT6B, KDM3B, KDM5A, KMT2A, MORF4L1, MPHOSPH8, NCOA1, NCOA2, NSD1, PARP4, PBRM1, SAP30L, SATB1, SMARCA1, SMARCA2, TAF1, TAF9B, TBL1XR1, TDRD7, TOP2B, TP53BP1, UBE2E1, UBR2, UBR5, VEZF1, ZMYM4

Column: medi-104-e45038-s001.xlsx-Table_4-id
Genes (18): BANF1, BRPF1, CHUK, CSNK2A1, DNAJC2, DNTTIP2, E2F6, EXOSC3, JMJD6, PYGO2, RIOX1, SETD3, SETD4, SETMAR, SUPT3H, TDG, TDRD9, USP36
